Gene lists read by software from the paper's tables and supplementary files (Rummagene). Names were converted to human gene symbols, whatever the organism studied; row order is not kept.

Genes (710): ABCF1, ABHD2, ABL2, ACACB, ACER3, ACOX1, ACTG1, ACVR2B, ADAP1, ADCYAP1, ADD1, ADGRA2, ADGRB3, ADNP, AFF4, AGFG1, AGO1, AGO3, AGO4, AIFM1, AJUBA, AK2, AKAP12, AKAP13, AKIRIN2, ALAD, ALG9, AMMECR1, AMOT, ANK1, ANK3, ANKFY1, ANKRD42, ANKRD52, AP3M1, APBA1, AQP11, ARHGAP17, ARHGAP19, ARHGAP5, ARID2, ARID4A, ARIH1, ARIH2, ARL8A, ARMC1, ARMC8, ARNT, ARPC5L, ASH1L, ASPNAT, ATAD2B, ATL2, ATP13A3, ATXN1, ATXN1L, ATXN7L1, AVL9, AXIN2, BACH2, BAK1, BAZ2A, BAZ2B, BCAT2, BCKDK, BCL2L13, BCL9L, BCLAF3, BDNF, BLMH, BOLA3, BTLA, BTRC, C1orf226, C2CD5, C6orf62, CACNA1C, CACNA2D1, CALU, CAMK2G, CAMK2N1, CAMKK1, CAMKV, CAPZA2, CARM1, CASK, CBARP, CC2D1B, CCDC171, CCDC178, CCDC50, CCDC6, CCNG2, CD164L2, CD69, CDC20B, CDC27, CDC37L1, CDC42SE1, CDK12, CDK14, CDK5R1, CDK6, CDK8, CDV3, CEACAM1, CECR2, CELF2, CENPP, CEP72, CEP85L, CGGBP1, CHD1, CHD2, CHD6, CHIC1, CHRM1, CHST11, CINP, CLCN5, CLIP1, CLOCK, CLSPN, CNDP1, CNNM2, CNOT6L, COBLL1, COPS2, COPZ1, CPEB3, CREBRF, CRELD1, CSNK1A1, CSNK1G3, CTNND1, CUL4A, CXXC1, CYRIA, DCAF5, DCBLD2, DCP1A, DCTN3, DCUN1D3, DCUN1D4, DCUN1D5, DENND5A, DESI1, DGCR2, DIAPH2, DICER1, DISC1, DKK1, DLG4, DLG5, DLL1, DNAJB4, DNAJC3, DPP8, DPYSL3, DSC1, DSC3, DUS1L, DYNC1I1, DYNC1LI2, DYNLL2, DYRK2, EBF1, EDA, EDIL3, EFNB2, EIF1AX, EIF4EBP2, ELAVL3, ELK4, ELOVL6, ELP1, EML5, ENPP2, ENTPD4, ENTPD7, ENTREP3, ERLIN1, ESF1, ESR1, ESRRA, ETF1, ETV3, EVA1A, EXOC5, FAM110C, FAM117B, FAM13B, FAM168B, FAT4, FBXL18, FBXL20, FBXO10, FBXO24, FBXW7, FDXR, FERMT2, FEZF1, FGF10, FLOT2, FNBP1L, FOXG1, FOXJ3, FOXP1, FRK, FRYL, FSTL4, FUBP1, FUCA2, FZD4, G3BP2, GABRG2, GABRQ, GALNT13, GALNTL6, GAN, GATAD2A, GATAD2B, GGA3, GIT2, GK, GLUD1, GNAI3, GNPNAT1, GNS, GOPC, GPATCH8, GPC6, GPCPD1, GPR12, GPRIN3, GRAMD2A, GREM2, GRIN2A, GSKIP, GSTCD, GTPBP2, HACD2, HAPSTR1, HAUS5, HELLS, HELZ, HERC2, HIC2, HIPK2, HMGA1, HMGA2, HMGB1, HMGN2, HNRNPA2B1, HOXB2, HPSE2, HSD3B7, HSPA12A, HTT, HYCC2, IARS1, IFFO1, IGSF3, IHH, IMPA1, IMPG1, IRF2BP2, ITPRIP, ITSN1, JADE2, JAKMIP2, JOSD1, KANK4, KATNBL1, KAZN, KCMF1, KCNA2, KCNC4, KCND1, KCNH1, KCNK12, KCNK7, KCNN3, KDM7A, KHDC4, KIAA0232, KIAA1958, KIF1B, KIF21A, KIF23, KIF3B, KIF5A, KIF5C, KLF4, KLF7, KMT2D, KPNA1, KPNA3, KPNA4, KYAT3, LANCL3, LARP4B, LATS2, LCOR, LDLRAD2, LETMD1, LHPP, LIN28A, LIN7A, LONRF1, LRIG2, LRP1B, LRP2, LRRC15, LRRC40, LRRC4C, LRRC55, LRRC8D, LUZP1, MAF1, MAK16, MAP2K6, MAP3K21, MAP3K3, MAP4, MAPK1IP1L, MAPK8, MAPKBP1, MARCHF3, MBNL1, MBNL2, MBNL3, MCFD2, MED26, MEF2D, MFAP3, MFN1, MFN2, MIF4GD, MIGA1, MMS19, MRPS23, MTF1, MTFR1L, MTHFD1L, MTMR3, MTMR4, MXD4, MYB, MYBL1, MYH9, MYNN, N4BP1, NAA20, NAV2, NCOA2, NDEL1, NECTIN1, NEDD9, NEK10, NF1, NFAM1, NFAT5, NFATC2, NFIA, NFIB, NHSL2, NLRP1, NMT2, NOL4L, NOS1, NOTCH2, NOVA1, NOVA2, NPAS2, NPAS3, NR1D2, NR2C2, NR4A3, NREP, NRIP1, NSG1, NUAK1, NUDCD2, NUP37, NUP50, OAF, OGT, OIP5, ORC6, OTUD4, OXLD1, PABPC1L, PAFAH1B2, PAG1, PAIP2B, PAK3, PALM2AKAP2, PAPPA2, PATJ, PAWR, PCDH17, PCGF2, PCGF5, PDCD10, PDE3A, PDE4D, PDHB, PDIK1L, PDK3, PDK4, PDS5A, PDZD8, PEG10, PER2, PGRMC2, PHF19, PHF20, PHF5A, PHYHIPL, PI4KB, PIANP, PIEZO1, PIK3R1, PITPNA, PKIA, PLA2G2F, PLAG1, PLCB1, PLEKHA1, PLEKHA7, PLEKHF2, PNISR, POLDIP2, POMGNT1, POU3F2, POU3F3, PPIL4, PPIP5K2, PPP2R3C, PPP2R5C, PPP3R1, PPP4R3B, PPP6C, PPP6R2, PRKAB2, PRKG1, PRMT8, PRP4K, PRPF38B, PRR14L, PSMF1, PTEN, PTH, PURA, PURB, RAB11FIP2, RAB11FIP4, RAB15, RAB1B, RAB30, RAB40A, RAN, RAP2B, RAP2C, RASAL2, RASSF4, RASSF5, RASSF8, RBAK, RBBP6, RBM24, RC3H1, RCAN1, RFWD3, RGS17, RGS4, RIMS3, RNF152, RNF157, RNF24, RNF38, ROR1, RORA, RORB, RPGRIP1L, RPRD2, RPS6KA3, RPS6KA5, RPUSD1, RRAGC, RSPO3, RTKN2, RUNX1T1, RYBP, SALL1, SALL4, SATB2, SBDS, SBNO1, SCAF8, SCAI, SCAMP5, SCML4, SCN1A, SCN2A, SCN8A, SDHAF4, SEC22C, SEL1L3, SEMA6A, SENP5, SEPTIN5, SEPTIN6, SERPINH1, SETD5, SF1, SGMS2, SGSM2, SH2D2A, SH3BP4, SH3BP5, SH3BP5L, SH3GL2, SH3PXD2A, SHC3, SIM1, SINHCAF, SIPA1L2, SIX4, SKOR1, SLC20A2, SLC25A37, SLC2A13, SLC2A14, SLC2A3, SLC30A10, SLC35A3, SLC35G1, SLC44A1, SLC45A4, SLC5A3, SLC66A2, SLC71A2, SLC8A1, SLC8A2, SLITRK1, SLITRK3, SMARCE1, SMCHD1, SMS, SMTNL2, SNCG, SNRK, SNURF, SNX11, SNX12, SNX18, SNX24, SNX3, SNX30, SOCS7, SOWAHC, SOX6, SP3, SPATS2L, SPIN1, SPRY1, SPRY2, SPSB4, SPTBN4, SREK1, SRGAP1, SRGAP2, SRM, SRSF10, ST13, ST3GAL2, ST8SIA3, ST8SIA4, STAG1, STAMBPL1, STRBP, STRIP1, STRN, STX3, STYX, SUFU, SUN2, SUSD6, SUZ12, SV2C, SVEP1, SYDE2, SYNDIG1, SYNGR1, SYNRG, SYT2, SYT6, TACC1, TAOK3, TBC1D4, TBKBP1, TBL1XR1, TDG, TERT, TFCP2L1, TFRC, TGFBR2, TGFBR3, TGIF2, TGM3, THOC2, THRA, THRB, THSD7A, THY1, TIGD5, TIMP4, TJP1, TLCD3B, TLE4, TLK1, TM7SF3, TMC7, TMEM121B, TMEM150A, TMEM184B, TMEM239, TMEM250, TMEM259, TMEM47, TNIK, TNPO1, TNRC6B, TOB2, TPD52, TRABD2B, TRAF3, TRIAP1, TRIM26, TRIM71, TRMT112, TSHZ1, TSHZ2, TSLIG3A, TSPAN31, TSPAN5, TSPAN9, TTBK2, TTLL7, TULP4, TWF1, UBE2E3, UBE2J1, UBE2L3, UBE2Q1, UBE2W, UBL3, UBR4, UBXN7, UHMK1, UMOD, UNC80, UPF2, USF3, USP47, USP6NL, VAMP1, VAMP4, VAMP8, VAV3, VCF1, VCL, VCP, VIRMA, VOPP1, VSNL1, VWC2L, WASF3, WASHC4, WDFY4, WNK1, WNT4, WWP1, XPO4, YAF2, YTHDC1, YWHAH, ZBTB10, ZBTB16, ZBTB20, ZBTB34, ZBTB37, ZBTB39, ZBTB8A, ZC3H12B, ZC3H7B, ZDHHC3, ZFPM2, ZHX1, ZHX3, ZKSCAN1, ZMYM2, ZNF449, ZNF652, ZNF711, ZNF827, ZNRF2, ZNRF3
Column: mmc1.xlsx-Targets-Target_gene
Caption: Table S5Full list of predicted targets for microRNAs 103 and 107

Paper: PMC7646191
